Source: Rummagene, which extracts columns of genes from supplementary tables. Genes are given as human symbols even where the study used another organism, and not in the table's order.

Genes (2211): FEN1, DVL1, CDK2, PTPRC, MOB1A, ENSA, TIAM1, CDK16, BCR, MTA1, TAB1, DUSP6, CA9, MC3R, MET, ACIN1, DAB2, MAP2K1, ERBIN, MPLKIP, ZNF148, EDF1, THOC5, BCL2L2, PYGO1, H2BC3, CACNA1B, TESK1, ALOX5, PDCL, PIK3R1, MYBPC3, LAT, MEIS1, SIRT2, NPFFR2, RIN1, DEF6, SH3BP2, NRXN3, SMARCB1, EFL1, BRAF, SPI1, NEK2, MAPRE3, FRAT1, MSN, RB1CC1, PLXNB1, CORO1B, SMAD7, TPH2, RNF2, EIF4EBP2, EIF4ENIF1, PROKR1, MAP4, KCNQ2, ADRA2A, FOXK2, NRP1, TLR4, CETN1, GPHN, WT1, IL22RA1, AP2M1, NPHS1, IL27RA, IL15RA, ETV2, TLR5, PDGFRA, POU3F2, FPR2, PBK, RFX5, NACA, BMP2, PIN1, UBE2N, PDCD1, ACACB, ATXN10, PSMA7, POU3F1, GABBR1, INSR, AP1M1, DSN1, PRKCH, RABEPK, CREBBP, GHR, SULT4A1, SLC2A2, CITED1, ARHGEF1, UBE2D2, CXCR4, PRKAA1, RUNX3, FCGR2B, FADD, NEK7, TRPC3, DNAJB1, HTT, POU2F1, HOXD3, SMPD1, IRF7, STRAP, PTGER4, FUS, PSEN2, CETN3, ADRB2, VDAC1, PDE1A, RAP1B, DSP, NUDC, HDAC8, BANF1, CTBP1, KLC1, ACP1, VIPR1, KIZ, PML, NEFH, SP1, IL22, MAP3K1, ZC3HC1, ZNRF3, RNF168, RELB, GJA5, RBSN, RAP1A, CTNNB1, STAT5B, HNRNPL, ITGB2, WIPI1, MXI1, ZNF692, ABL1, ETV5, EIF2AK2, TNFRSF1B, CCND1, CDC23, DLG4, MFN2, DAG1, APH1A, IRF8, SCN11A, ILK, KNSTRN, HCLS1, HDAC9, ASIC1, HMGCR, TRIO, SKI, CD28, SNTB1, DUOX1, M6PR, CEP55, NLK, HBA1, PRKAB1, MCHR2, TET2, MST1R, MAML3, IL6, NDEL1, GRIA4, BCAR1, INHBA, PHF20, RGS19, SMAD1, ZAP70, IFT88, KCNB1, WAS, ITCH, RPTOR, MEOX2, MYBL2, NR1I2, NEIL1, TIRAP, FOXA1, NTSR2, ACTN1, TNS3, RAC2, METTL1, CDK6, FLNA, ZFP36, FOSL1, DYNLRB1, DAXX, BMAL1, VAV3, HOXB1, PLSCR3, SPAG9, HMGA2, ROR2, CD163, ARHGAP32, RNF8, DLL4, KCNK9, NR5A1, IGF2R, NFYA, MAPK12, CLK2, ADIPOR1, RHOB, MXD3, F3, TUBB6, F2RL3, IRF1, FLII, EIF2B2, TP53RK, GNAQ, IL2RA, CASP8AP2, ID2, KSR1, HNRNPU, PIK3C2B, GLI3, TPR, NMBR, MAPK1, BORA, PAX6, DGKA, WASF1, GNB2, MZF1, MEF2C, MAPKAPK5, FCGR2A, NCSTN, RORC, TFDP1, MBD3, RYR2, RASSF1, SYNCRIP, RCHY1, YBX1, PDE4B, PRKACA, GRIN2B, GP1BB, KAT5, GHSR, SSB, FHIT, PTGER2, MFF, CAMKK2, TBX1, MAG, PSENEN, TRPV5, MAP4K1, FZD1, PPARD, IL12B, CHEK1, KSR2, FOXO6, MAP1LC3B, UNC5C, GFRA2, CCNA2, DFFA, BECN1, SLC12A3, RYK, PRRX1, UBE2I, DICER1, MLNR, BMPR2, GRK2, RICTOR, GCGR, GCH1, IL6R, TYRO3, SNCA, SMARCE1, FZR1, NMUR1, HIPK2, FGFR4, IL2RG, ITGB4, PGM1, ZEB2, ITGB1, SYK, CD27, ELK4, ITGAX, MAP3K12, PRDX6, MYO1C, MAPK7, DOK2, CYTH2, CIRSR, TNFRSF21, HOXB3, KDR, GPER1, JAK3, PFKFB3, TAOK1, SUFU, MUC1, CROCC, RASGRF1, EPOR, ESCO1, ULK2, TNFRSF4, BNC1, NDRG2, ARNT, HNF1B, AATF, LAMC2, SPTAN1, CREB1, ARHGAP5, RAB4A, RNF4, CBL, SPHK1, MAFF, NR4A1, CEACAM1, NDE1, FKBP4, MYOCD, LBR, DGKD, MNT, LIG4, CCNC, ARID4A, CHMP4C, FGG, CCND3, MCOLN1, CXCR2, TERF1, TTC3, NBN, AHR, MITF, HSF1, PARD6A, TFCP2, TUBA3C, RRM2, TCF12, ZFYVE9, RPS6, RAC1, GNB1, SMAD6, RECQL4, KREMEN1, OSMR, EIF2AK3, RPS6KB2, CCR5, CARD9, DDX5, DDR1, ADAM17, PAK1, PICALM, IFNAR1, TP53BP1, TOLLIP, KCNMA1, GMFB, NMUR2, APEX1, MAP3K4, VAV2, KRT1, TDP1, ITGB5, INPP5J, EGFR, RPS6KA3, KIF2C, FBXW7, ERN1, ARHGAP24, GIT2, UFD1, TEK, IL16, IL1RAP, CRLF2, MPRIP, TRIM27, CASP7, LTB4R, CEBPB, RPS6KA1, MSX2, CDK7, RNF40, CTNNA1, RPA2, DYNC1H1, WNT5A, PRKD2, RHOC, ACVR2A, CFTR, NR4A2, MAP1LC3A, MAPK9, NTSR1, CDK3, GLI1, IKBKG, MME, DEPTOR, SQSTM1, SRY, DUSP1, SGK3, PEX7, EIF2AK4, APOE, DSTN, TUBB2A, CNN3, SUPT5H, VEGFC, KIT, GNAZ, NR4A3, NTRK1, ISL1, RIT1, RORA, HSP90AA1, HOXB9, ARHGDIA, WWTR1, CNBP, SIGLEC10, TAF15, TOPORS, SAP18, MARK2, MAPKAPK3, AIFM1, IL4R, SEPTIN6, RBM4, KMT2D, DIAPH1, ENO1, IL21R, EPHA8, MKNK1, BRCA1, ANP32B, SCNN1G, TGFBR2, BUB1B, NCK2, TGFB1, WIPI2, DFFB, HBEGF, CDC6, CACNA1C, PTPN22, MYLK, PER2, STK11, ACVR1, TRAF1, ALK, GATA6, CBLC, PIK3CD, VCP, TP73, HAND1, IL10RB, ARPC1B, CDK14, PAX3, PRKCA, POLH, MAZ, CSF1R, CYCS, EDNRB, HNF1A, HOXC6, GATA2, SP3, ELK1, SDHB, PLD2, TRPV6, F2RL2, ELN, TP53, JUP, FBXO31, GRIK2, THOP1, DAPP1, NFKBIB, CNTRL, CAMK2G, HSF2, TCF3, GATA1, PPP3CA, IRF3, DNM1L, NOXO1, ROCK1, EIF2B5, ACTR2, TLK1, IL3RA, POU5F1, KHSRP, GFRA4, CASP3, NPR1, TAL1, RHEB, CLTCL1, MCM7, MAP3K3, NPLOC4, PTPRR, HOXD9, SMAD3, NUAK1, SF1, RAD21, MEF2D, GPX1, ESR2, GNA11, PKD2, CBLB, FOXO4, DCTN1, CSNK1A1, HGS, REST, KCNN2, ACLY, CCNE1, MAPK8IP3, PRLR, STMN1, SIRT1, DNMT1, GSK3B, SGK2, ANAPC1, IFI16, SET, HABP4, KRT18, KMT2A, SH2B2, NUMB, AP2B1, NAE1, PABPC1, MAP1B, BLNK, SORBS2, KIF7, C5AR2, PSEN1, YTHDC1, MARCKS, TUBD1, CREB3L1, PLEKHG1, RPGR, GNGT1, MN1, NOX5, STK25, CUL4A, POU1F1, ELAVL1, RB1, ABCA1, CXCL1, PKMYT1, EIF6, CDK9, NCAM1, DLL1, TNFRSF13B, RRN3, PTGER3, DNM2, IRS4, H2AC11, KREMEN2, SAV1, LTBR, GAS2, RXFP2, MYD88, DVL3, SIAH1, DAAM1, MYF6, SIK2, CSNK1G1, IGF1R, CIITA, WWOX, RAD51, JUN, BRSK2, CCR1, IKBKE, ELMO1, TBX3, TAX1BP1, H1-1, EDAR, ACVR1C, YWHAQ, ISL2, TCF7, RRAS, PLIN1, XIAP, MYB, SFPQ, TRAF5, GNAT2, ACTG1, EIF2S1, SCN5A, PPP1R8, SLC4A1, MAPKAPK2, CEP290, KCNE1, CARM1, AGER, ATP6AP2, OPRD1, CCR8, ADRB1, GABARAPL1, PDCD4, SMURF2, PCNA, FES, STAT5A, ITGAL, FIG4, GTF2I, ASCL1, YWHAG, LEPR, HOXA9, HOXC8, UPF1, EZH2, PTPN11, PRH1, SHC1, PDE3A, PAX9, TPH1, SPIB, SF3B1, DAB1, PIP5K1A, SPTLC1, XPC, PTHLH, WWC1, FRS3, CEBPG, TRAF3, KLF1, RXRG, PELP1, COIL, E2F2, SPTBN1, SIX6, PLA2G4A, TOPBP1, SMARCA4, RAD9A, HMGA1, CTBP2, RRM2B, CDCA8, TEC, YAP1, SCNN1A, OGT, FZD8, MAML1, RAD18, KIR3DL1, RUNX2, USO1, STAM, MNX1, SH2B1, GPI, CSF2RB, TNFAIP3, PLEC, HSPB8, CDC5L, TNFRSF11A, IRF4, HDAC6, STAT3, BAX, DOK4, SELE, CAPN3, TTL, VLDLR, PHLPP1, FOS, MAP3K10, MAP3K20, IHH, PAX8, FAS, APAF1, AGT, NR1D1, CDK5, PRDX1, ELF3, KNL1, PLCG2, SNRK, OXSR1, ERF, GAB2, PTS, FOXL2, SMN1, ID3, PLCB2, BAG2, PRKDC, NFYC, BAZ1B, RIPK2, NOLC1, MAX, WASHC1, AKT1S1, KIF5B, NBR1, GNAI1, HNRNPK, UBE2A, PCNT, IREB2, CAMK1D, APPL1, RGS16, PRKCB, STXBP1, MYC, GABARAPL2, GYS1, ICAM1, RDX, NGF, GRB7, PDX1, CTPS2, RAB5A, TRPV1, HNRNPA1, LHCGR, PEX5, TOP2A, STX1A, PDK1, TBC1D25, DOK1, ZBTB14, LINGO1, EPHA3, NPM1, GSTP1, CCT2, CDC20, TTK, COPS3, MAP2K4, CD40, CDKN1B, GLI2, ABL2, RIPK1, SLC9A1, NEFL, ZFP36L1, KRAS, STK38L, MAP3K11, KCNA3, ZIC2, E2F3, CDCA3, RAD17, PTPRS, RCAN1, TBXA2R, EP300, RASGRP3, TRRAP, KLRK1, CHRNA7, FZD7, GRPR, ANXA2, SLC6A4, ERBB4, DCLRE1C, SCN8A, IFNGR2, PRMT5, NOS3, MSX1, LATS1, PIP4K2B, NFKB2, ATF2, CDC7, UGT2B7, BLM, TRAF6, LIG3, MAP2K2, KAT8, TTF1, FBXO32, RARG, ZNHIT1, GRAP, MYL1, SCN4A, RAF1, NINL, SHOX, PPP1R2, RGS2, ADGRG1, NOD2, LCK, VASP, RBBP8, CUL4B, BAK1, TNFRSF1A, KPNA2, CTDP1, SIK3, CDC25A, TRIP6, DTX1, MARK4, PAX7, CD3E, CD5, APP, PNKP, SSRP1, HDAC5, TNF, RET, AMHR2, MKNK2, PPP5C, TLE1, CRYGD, TAB2, REL, NFATC1, LASP1, PLAG1, FHOD3, PMP22, GNAI3, MCM4, NEB, TRAF4, PEX1, CUL7, MAPKAP1, NCOA3, PDE3B, IL20RB, UBE2R2, KLF7, CDK8, ETS2, THRB, IL1R2, CD44, PLN, ARRB1, RND3, HOXA1, PPP2CA, LRP4, PFKFB2, TSPYL2, NSFL1C, GNAS, ERCC6L, PLCB3, SDC4, RAN, MCL1, PDE4D, PER1, ARHGEF4, RIGI, TYK2, FZD3, PTK7, PLK1, MXD4, SRD5A1, COP1, CLIP1, PARP1, MAP9, PPP2R2A, PEX6, BCL10, LPL, MMP14, GSK3A, ARHGDIB, SMAD2, ASXL1, CAV2, GNA13, XPA, KMT5A, SREBF2, CAMK4, PINX1, HRAS, LPAR2, SOS1, SHH, MYO6, JAG2, IBTK, RGS14, BRCA2, RBM38, PELI3, TELO2, PIP5K1C, AQP4, PIKFYVE, ARHGAP33, IL9R, MRTFA, PTPN7, TIE1, CDKN2A, PTTG1, KLF13, BAD, MAP3K5, SNX9, BIRC3, E4F1, HBP1, CORO1C, PRKAG3, GLIS3, GBF1, EIF4EBP1, ORC1, S1PR1, PACS1, DNM1, ABCC1, GDF5, PROKR2, IL17RB, RXRB, LIFR, EPHA4, ATG3, LCP1, RACK1, BRSK1, RIMS1, INPP5D, GPSM2, CUL5, CARD11, ARFGAP1, TBC1D1, PEBP1, CSF2RA, TNFRSF13C, SHC2, NFE2L2, MEF2A, PRL, ACKR3, SPP1, BMX, RNF111, PRKN, LIN9, APOBEC3G, ATP2A2, EIF4E, SELP, CLOCK, ARAF, EPHA1, DBNL, PLAGL2, CDH4, WASF2, HDAC3, SIVA1, HSPA9, TK1, DBI, RAB8A, IL13RA1, SCNN1B, SNCAIP, MCM2, ADIPOR2, MAPK6, LMTK2, TRIM28, CREM, EPHA2, BIRC5, OSBP, WASL, ITK, MAFA, CXCR1, IL23R, RUNX1, WNT4, HOXA10, IRAK1, KLRC1, SAMHD1, PIK3R2, GATA4, EIF5, DIABLO, ARHGEF2, PTK2B, MCHR1, PTPN1, IL12RB2, TFAM, CASP9, BMP4, AKT1, ITGA4, UHRF1, HRH1, PELI2, NPAT, ELL, ROS1, VAV1, LYN, CASP6, SIAH2, DES, EEF1A1, HIRA, IQGAP1, BCL2L11, GFRA1, SPRY2, SREBF1, FGFR2, CRK, RAD52, MAPK14, PLCG1, ZEB1, TNFSF10, IL18R1, PITPNM1, TBC1D4, RELA, TUBB, SMAD4, SON, STAT1, AANAT, TGFBR1, RGS10, SYN3, NCKIPSD, KCNK3, SOX6, GFRA3, UBTF, EDNRA, L1CAM, HTRA2, FGA, ESRRA, IL31RA, SIN3A, SOCS1, FKBP8, PLSCR1, FASLG, BCL2L12, SKAP1, TAB3, RPS6KA4, AXIN1, KCNJ13, PIK3C3, RAB11FIP2, MPO, MPL, MED1, IKBKB, MARK3, OXTR, CD247, FSCN1, USF1, EFEMP2, TUBG1, DOK5, NR3C1, OTX2, WNT7A, CFL2, PRKCG, LRRK2, BACH1, CDC25B, ARHGEF7, EIF2A, IKZF1, MYF5, KAT7, TNFRSF25, PPARGC1A, MAP4K2, PDCD10, ITGB3, NFE2L1, H4C1, GTF2A1L, RPL13A, CCR4, CRY1, LPIN1, LRP5, PTPRA, FN1, BCL3, SMURF1, PARD3, CDKN2AIP, C5AR1, HACE1, PTPN6, HNRNPM, MARK1, ZFYVE1, GFI1, SRPK2, HNMT, KCNN4, MAP2, IL7R, SKP1, CDCA7, CDK11B, HMGN2, FZD5, SOS2, WRN, YWHAZ, IGFBP3, MAD1L1, DPYSL2, MAFK, EPHB3, CRYBB3, RRAGA, IRF2, VWF, JAG1, RHOA, H3-3A, DEK, IRAK4, AQP9, EDA2R, AIMP1, PPP2R5A, PPP1R9B, CDC25C, HCRTR2, ADRA1B, NOS1, KRT8, CAMK1, PHOX2A, RRAGB, STMN2, ICAM3, ATN1, ARVCF, EBF1, NOTCH4, PRKG1, FPR1, TYR, FHL1, SNCB, USP16, RPLP2, ARPP19, PPP2R5D, ULK1, ALX4, MYBL1, NPY4R, IDH2, DAB2IP, TXN, HSPH1, UBE2V1, CNN1, MDM4, TWIST1, FANCA, CAV1, AHCYL1, EIF2B3, NHS, TLN1, IRS1, ELF1, FOXO3, TUBA8, PKIA, CHN2, CREB3L2, TEAD1, MSTN, EXO1, CCR7, EIF2B1, TICAM1, HNRNPD, ARFIP1, SYN1, NR2F1, NR2F2, PTGES3, CUL1, MYH10, SLC12A2, CBX4, ANAPC7, EZR, BUB3, ZBED1, MARCO, VDR, PDGFRB, DYNLL1, S1PR2, STK3, EID1, NFAT5, SP7, PLXNA2, PBX3, CDH2, GAB1, ABI2, VIM, AVPR2, EXOSC9, HNRNPC, TEAD4, NUSAP1, ELK3, GCHFR, AGTR1, MPZ, PRKAR2B, F2RL1, RALA, DBF4, NOTCH2, CUL9, CD33, VCAM1, CCNH, NR1H2, DDX3X, MYL2, CSNK1D, PRKCI, PRKAA2, NOTCH1, PXN, SRSF2, NUAK2, MEOX1, LIMK1, TFRC, ZBTB17, GLUD1, EPHA5, XRCC1, TOP1, BHLHE41, GSN, EPB41, TNFAIP1, CCR2, CACNB2, CP, PA2G4, NRGN, CCKBR, FOXF2, TUBA3E, RBL1, RAP1GAP, STRADA, YWHAB, PTRH2, PHB2, STK4, CCR9, HMGB1, CDC16, AGAP2, RNF11, SHC3, LIG1, SMO, IL2RB, ADCYAP1R1, PAK6, SYN2, PRKAG1, CRYGC, MC5R, NUMA1, PLXNC1, NHLH2, CCND2, GRM1, KIF11, STAM2, VHL, SFN, EPRS1, PPP1CA, FBN1, CDH3, AURKB, PPARA, HSPA8, ANAPC2, TXK, CENPE, CD79A, HOXB7, PLA2G1B, GOLPH3, IL1R1, TEAD2, RPS19, PLEKHG6, OCLN, FGR, BDKRB2, RBPJ, CRYBB2, TUBA4A, NCOR1, FBXO4, LDHA, PRKAR2A, MAD2L2, MPZL1, GOLGA2, TBCB, IFNLR1, NR2F6, CDC42, PELI1, CDR2, CIC, AMPH, IRF9, E2F1, AKT3, AMBRA1, DLG1, HOXD11, TFEB, NSUN2, CNTFR, LGR5, CBX1, JUND, RXFP1, PRKCD, PRKCZ, ADCY3, VCL, CTNND1, MXD1, APOA1, POU3F3, FZD10, IL22RA2, PI4KB, CLTC, ETS1, GLRB, DNMT3A, MAP2K6, LATS2, MC2R, PSIP1, LRP1, KIR2DL4, IL11RA, MAFB, TRIOBP, SCN10A, NIN, CBX5, PRDM1, CCDC6, PAFAH1B1, ETV6, STARD10, DLL3, MCM6, AXIN2, NFIC, PPP2R2D, FYN, FAF1, CCR3, TUBA1B, MAFG, PPM1A, NFYB, ORAI1, C1R, CYLD, ETV1, NR1H3, LILRB1, SRC, WIPF1, CDK5R1, FRS2, TSC1, MAPK13, PDPK1, SKIL, ABI1, ERBB2, TNFRSF14, ERCC3, LGR4, STK38, PRPF3, FOSB, NPY2R, BAG3, CSNK2B, SNCG, WNT1, STXBP2, TOB1, UTRN, PGR, SPEN, RXRA, SPAG5, TGFA, VIL1, SYNJ1, ERCC6, BIRC2, NCOR2, ILF3, MAP2K5, BMF, FANCM, GPC1, ACACA, GJB2, ENPP1, ERRFI1, SMAD9, PSTPIP1, ORC2, HDAC2, NME1, NOXA1, MYOD1, STAT2, ATG16L1, NEK11, TRAF2, TERT, PIP5K1B, BID, NHERF1, BCL2L1, HDAC1, LRP6, ARHGAP35, ERCC2, AXL, SNW1, RPS3, SORL1, YES1, DPP4, FLI1, LAMTOR5, AGO2, RANGAP1, CUL3, DHH, NCF4, TTI1, CRLF1, MAPK3, DAP3, PEX19, SH3GL2, PTPRF, CUX1, KAT2B, BTK, DLC1, PLEK, GAD1, CACNG2, MYL9, SMARCC1, EXOC7, CAMKK1, ANKRD2, MAP2K3, SPHK2, TBK1, SOX9, SH2B3, H2AX, CKAP2, PLIN3, WWP1, RPS6KA2, BNIP2, KHDRBS1, CX3CR1, KLF5, FBLN5, CFLAR, CTTN, MASTL, PAK2, GMPS, NPHP1, NF2, TUBA1C, CRTC2, MALT1, ITPKB, RNF20, FOXG1, ACVRL1, CDK1, EEA1, UNC5A, CDKN2D, PPM1J, MYL6B, ITPR1, TUBA1A, HSPB1, NDC80, STK39, FANCD2, DDIT3, CAMK2A, TNFRSF17, TNFRSF10B, HNF4A, WEE1, CD47, TCF4, SKP2, GTF2A2, CHAT, DOCK7, MAPK11, ISCU, LIMK2, CAPZA1, ZBTB16, HDAC4, H1-5, NSF, ATXN1, TFAP2A, CD4, HSP90AB1, PPP3CB, TGFBR3, C3, MAPK15, PAX2, BMPR1B, RASA1, PTCH2, SEC16B, CREB3, SNAPIN, MAPT, MRAS, CDKN1C, MELK, LHX2, FYB1, VAMP4, MUSK, MAGEA11, APC, EWSR1, MAP2K7, FGFR1, LBX1, IL10RA, PTK2, NODAL, FANCF, CBX3, TSC2, PPP1CC, RACGAP1, SLAMF1, FZD2, NFIX, BMPR1A, GFAP, CSNK1A1L, LGALS3, NRAS, AQP1, CD72, CASP8, MLXIPL, ECT2, CLSPN, MED12, ATR, PKN2, USP6, STK36, DTL, EIF2S2, POU4F1, GNA12, PRKAR1A, NTRK2, ACVR1B, H3C1, PLAUR, EEF2K, KDELR1, GDF11, PBX1, CENPU, GLP1R, IL17RA, S1PR3, NTRK3, POU2F2, CRYGS, BAIAP2, CHEK2, CDC34, ADCY1, ATF7, NKX2-5, KCNJ1, SMARCD3, CASP2, GRB2, MYOM2, MYOG, MC4R, FOXO1, PIMREG, PDE4C, STIM1, ACVR2B, EIF4EBP3, CCDC88C, XCR1, ABRAXAS1, UBE2D1, GNG12, CD74, MED28, UBE3A, PPP2R5C, HMGN1, WNT8A, SCN2A, IRF5, EIF2B4, PPP1R14C, PPP4C, TBP, NR1H4, GATA3, CYP19A1, NFKB1, BCL6, DCX, GLIS2, PDCD5, FLT3, OPTN, LIPE, SNAP25, MRE11, ATG13, RANBP9, CSNK1E, NKX3-1, KLF4, NUP98, PTPN12, IFNGR1, NEUROD1, TSHR, PPP1R12B, IL5RA, PKD1, TUBB3, PDE6G, CEBPA, PER3, SH3RF1, EPHB2, NPY5R, ATF1, TSPY1, CDK4, APOB, SLC2A4, STAMBP, ARRB2, XBP1, RBM8A, GPR37, OPRM1, MAPK8IP1, CTLA4, STAP2, DDB2, NGFR, PPP1R1B, MTOR, GRB10, DDR2, HOXD10, TRPS1, ZYX, PDHA2, TAGLN, GTF2A1, CDC37, PIK3C2A, SRSF1, CUL2, DAPK1, ADD3, DIAPH2, UBR5, GRIA1, CEBPD, KCNH2, MAP3K7, NUP50, SOX4, PLCB1, PARN, RNF7, FHOD1, CDC27, NCK1, GABARAP, MYL12B, MAP3K14, MAD2L1, SMAD5, GNAT1, BUB1, WNT11, ATRIP, NR2C2, HES1, CSF3R, CRTC3, APTX, PLD1, PTH1R, EPHA6, DOK6, CD19, TNNI3, NOS2, PHOX2B, ADAM15, GJB1, NR1I3, PIK3CG, MAF1, ATF4, FHL2, VRK1, CAD, PDHA1, CAPN2, ARF6, ADD1, DVL2, PYGL, ESR1, ITGB1BP1, PDE1B, DPYSL3, NCF1, EGR1, CFL1, MIP, SH3GL1, SRF, PEX13, APLP2, SEC16A, ITGB3BP, PPM1G, COPS6, DLX2, ROBO4, HBB, PEA15, KCNJ12, SIK1, SCN3A, CFB, MGA, DUSP3, YY1, F2R, HMOX2, PPP1R14A, VCPKMT, LEF1, SLC5A5, PLCE1, PRKD1, CRTC1, ZNF622, TEAD3, TPT1, RABGEF1, F5, LMNA, CERT1, AKT2, KIF3A, ERCC4, TICAM2, TRADD, CFH, CCKAR, KCNC4, FGB, F8, TRPM4, CEP250, FBXO5, RHO, MDM2, SSTR4, LPAR1, ZFPM1, AIRE, FOXP3, CDX2, MSR1, CILK1, CASR, MYBBP1A, HDAC7, BMI1, P2RX7, CSK, PHKA1, HIF1A, FZD6, CRX, NFATC4, PIK3R3, FLT1, IER3, ZNF652, TACR2, CCNB1, SNTA1, NXF1, JAK1, RARA, INPPL1, STAT4, CRYBB1, NFIB, TNFRSF10A, MC1R, TNIP2, KLC2, ATRN, THRA, EPS15, CRHR1, MAGEL2, NRIP1, CHUK, ERBB3, HK1, GRIN2A, RAPGEF1, CAPN1, PIAS1, NRP2, ARHGEF18, GCC2, MAPRE1, IRS2, ROR1, NFATC2, ATM, GTSE1, GALR2, NFIA, TP63, DUSP16, CRP, SLK, AURKA, GNG3, FOXA2, KISS1R, SLC12A6, PRKCQ, PTH2R, ATG12, CDH5, GUCY2C, GJA1, AR, IL12RB1, FOXM1, INCENP, STAT6, TH, PMAIP1, NPY1R, LPAR3, TNFSF15, TUBB4B, PIK3CB, IL20RA, CDON, MOB1B, VAMP3, LCP2, TNFRSF11B, NOTCH3, CSNK2A1, VTN, EIF3F, BCL2, MAPK8, PPP1R12A, CORO1A, PTGS2, CHRNA1, HSPB6, KARS1, FANCG, TCF7L2, MCM3, IFNAR2, FANCE, SCN9A, GNAI2, SSH1, MAML2, MYH9, LRIG1, PPP1R3A, CD79B, TRIP11, LDLR, TOM1L1, HCRTR1, PPP3CC, MBP, PRKCE, MAPK4, PPARG, EIF4G3, NFKBIA, CASP10, NCOA1, TUBB4A, GNB3, PTEN, PPP1R15A, CPAP, LCAT, HES6, POLR2A, CDKN1A, IL4, ADD2, PIK3CA, JUNB, SGO1, JAK2, KCNJ11, SIX3, SNAI1, FGFR3, POLD3, PPP1R12C, DYRK1B, MAP1LC3C, ITGA11, APBB1, ALYREF, HCFC1, NRXN1, EMD, PAPOLA, EIF4B, EPHA7, EGLN2, NEDD4L, CAT, RND1, EPHB1, DLX5, CDT1, SLC4A3, CCNT1, NEK6, GFPT1, MAPK10, SGK1, IL6ST, CETN2, GRM5, UBA1, NRL, BCKDHA, MRGPRX2, ITPKA, MAF, PFN1, WNK1, PPP2CB, ENOX2, BDKRB1, NR5A2, PITX1, RPS6KA5, NKX2-1, EPHB4, EEF2, RARB, MDC1, PIP4K2A, RAPGEF2, GNG2, SCN1A, PCYT1A, CALD1, KIF2B, SMARCC2, ESPL1, ROBO1, G6PD, KIF22, RBL2, CDH1, RYR1, PTCH1, NFATC3, NPFFR1, PGAM1, MTR, GLMN, UBC, ATF6, CRMP1, MAP3K8, AMFR, RPS6KB1, SPRY1, HCN4, WNT3A, SMC1A, FLT4, PKN1, AREG, ACO1, CALM1, ANXA1, MERTK
Column: 12276_2025_1447_MOESM2_ESM.xlsx-link-ENTITYB

Paper: PMC12130531 (part 2 of 2)
